Source: Rummagene, which extracts columns of genes from supplementary tables. Genes are given as human symbols even where the study used another organism, and not in the table's order.

Genes (6): HRAS KRAS BRAF ARID1A NRAS GATA3
Column: CAM4-10-8581-s002.xlsx-Supplementary_Table_S2-Unnamed_23
Caption: was 282,100 (range 33,486–7,149,110) and mean depths per base was 1,213 (range 163–29,306) (Table **S2**)  Table S2  Click here for additional data file

Paper: PMC8633262
